Paper: PMC8641875
Gene lists read by software from the paper's tables and supplementary files (Rummagene). Names were converted to human gene symbols, whatever the organism studied; row order is not kept.

Column: ppat.1010100.s012.xlsx-TABLE4-Ensembl_ID
Caption: A549 cells following poly(I:C) treatment (log2 fold change > 0.5, p adj < 0.05) (**S4 Table**)  Summary of PAF1- and STAT2-dependent genes following poly(I:C) treatment.(XLSX)  Click here for additional data file
Genes (309): SETD2 TFE3 FBXO38 TP53 PDE4B TRPM4 RHOG DDX3X TNFAIP3 EIF2AK2 SIN3A TNFSF13B PLAU GATA3 SUCNR1 NECTIN2 MYL11 IRF9 FYN CST3 CTSK IRF2 ZCCHC3 EP300 NEU1 PARP9 CCL4 CXCL1 TRIM14 HUWE1 IFIT3 MT2A POLR3C IFNE TCIM CEBPB IST1 SP100 IFNL3 FYB1 TRIM68 CDC42EP4 CHGA IKBKB NR4A3 TIFA HLA-E IL7R NR1H4 BAIAP2 JUN PSMA6 BCL10 DYNC1H1 SAMHD1 CD55 IFI44 OAS1 EREG SBNO2 OTUD7B OAS3 IFI44L IFNL2 IFI16 HLX NFKB1 PDE4D MX2 LEAP2 RELB LPXN ZC3HAV1 REL HEXIM1 SLC26A6 PRDM1 LIG4 ADAR IFIT1 CD274 SOCS3 CEP290 PIK3R1 ZDHHC11 ISG20 ADAM8 DPP7 MED1 APOL1 RAB5C MUC5AC EGR1 IL6 ISG15 BTN3A1 CEACAM1 SMAD7 RIGI ERAP2 CCL20 UBR4 WFDC5 JAG1 NLRC5 PTPN6 B2M FOS CCL5 PTX3 TNF RORA PARP14 PML IFITM3 ITFG2 TSC1 PILRB CLDN1 BTN3A2 IFI6 HRH2 ZC3H12A STAT2 DHX58 BCAR1 C1S NFKBID CYLD PLAUR BIRC3 SRC SOCS5 IFNL1 SRPK2 STAT1 GFUS TNFSF9 TRIML2 PRR7 CRCP ARID5A GBF1 CDK13 SERPINB9 HLA-A DTX3L CXCL5 PARP3 TRIM5 GBP4 TRIM4 ELF1 PLSCR1 IFI35 RC3H2 NFIL3 TRIM56 GBP2 RELA H2BC21 EOMES TAPBP H2BC4 ULBP3 CD83 COL1A1 IL1RAP NFKB2 SOCS1 CXCL2 ZBTB1 SUPT6H BIRC2 IFI27 TRIM13 CXCL8 TRIM26 YTHDF2 MX1 GCA BAX IFNB1 CCL2 BCL3 TYK2 ERCC1 CREBBP BTN2A1 RAP2B AKAP8 RIOK3 TRAF2 PCBP2 MYD88 GPS2 CXCL9 TRIM21 DAB2IP HERC5 C5AR1 SHFL SIRT1 TNFAIP1 RFX1 GTPBP1 RSAD2 ITGAM FAF2 KMT5C TICAM1 NCR3LG1 CXCL10 IFIH1 LACC1 PTGER4 ULBP2 TGFB2 OAS2 TRIM11 GLIPR1 IL6ST RAET1L IFIT5 JAK2 PAK3 C3 IP6K2 MAP3K5 NR1H2 CLCF1 SMAD3 EDN1 RIPK2 NME2 CACTIN STAT3 MAP2K7 LYAR JUP UNC13D SP2 ELF2 DAPK3 BTNL9 IRF7 KDM6B BCL6 OTUD4 TNFRSF21 SHLD3 HLA-B GEM LTB4R CGAS RARA ATAD5 CYP27B1 PAG1 DNASE1 ARSA LIF IL15 HLA-F KMT5B PRKD2 H2BC6 RUNX1 POLR3D OASL CXCR4 XBP1 NFKBIZ TRIM38 DYNLL1 TNFSF14 ZFPM1 MUC5B TRIM8 TNFSF10 TNFAIP6 USP18 GBP5 MUC13 FOXP1 TRIM23 CXCL3 DUSP10 CSF1 TRIM25 GBP1 ZYX AGER POU2F2 IL6R RC3H1 IRF1 CRKL DDX60 VAMP2 TRIM39 CXCL11 IFIT2 DCLRE1C PLCG2 TRAF6 BTN2A2 PSMB9 DPP8

Column: ppat.1010100.s012.xlsx-TABLE4-Gene_Name
Genes (306): PCBP2 BAX TNFRSF21 RELA PRKD2 ZYX BCL6 STAT3 ZCCHC3 CREBBP GBF1 BCL3 EDN1 SP2 NME2 PSMB9 ULBP3 HLA-A CEBPB PRR7 ISG15 BAIAP2 BTN2A2 MUC13 NEU1 AGER GPS2 STAT2 HLA-E CGAS GFUS TRIM23 CDK13 TYK2 PARP14 IFITM3 IFNL2 EREG ERAP2 DDX3X RAB5C KDM6B LEAP2 SBNO2 DAB2IP DYNLL1 PSMA6 NFKB2 C3 CACTIN TRIM4 MYL11 CXCL9 DPP8 TNFAIP3 RORA LIF TRAF6 DHX58 RHOG BTN3A2 CXCR4 NECTIN2 TRIM26 MAP3K5 CXCL11 SERPINB9 ZC3H12A LYAR RUNX1 IFIT2 IFI6 ITFG2 ADAM8 SP100 CD55 FYN RC3H1 SAMHD1 UNC13D BCL10 ERCC1 HLX TRAF2 UBR4 PTX3 TRPM4 RIPK2 HRH2 PLAU PARP3 NFIL3 IFIH1 IFI44L FOXP1 ATAD5 SUCNR1 POU2F2 OAS1 PLSCR1 SIN3A YTHDF2 RSAD2 RC3H2 IFNE H2BC21 PDE4B GBP2 RAP2B EGR1 CXCL5 CLDN1 STAT1 CLCF1 TNFSF10 MAP2K7 HERC5 CTSK NFKB1 PLAUR IL6ST USP18 BIRC2 REL PIK3R1 DCLRE1C ARSA IL15 GCA SMAD3 POLR3C GBP1 NCR3LG1 DYNC1H1 VAMP2 LTB4R DUSP10 APOL1 AKAP8 CHGA POLR3D CSF1 TRIML2 CRCP IFI35 TRIM11 BCAR1 SETD2 RAET1L SOCS5 MUC5AC ARID5A OAS2 IFNB1 EIF2AK2 PTGER4 IRF7 FBXO38 IRF2 TRIM14 PTPN6 HUWE1 TNFAIP1 GATA3 OASL PARP9 RELB TRIM56 WFDC5 SIRT1 TNF TFE3 BTN3A1 PAK3 HLA-B CXCL2 CST3 TRIM13 TNFSF13B MED1 CD83 ZBTB1 ELF1 CXCL3 NR1H2 NFKBID DNASE1 GTPBP1 SOCS3 IFIT5 TNFSF9 OAS3 IFI27 SHFL GLIPR1 TNFSF14 GEM NLRC5 TGFB2 SOCS1 RARA TRIM21 TICAM1 IFI16 JUN RIOK3 KMT5B CCL5 IFI44 ZC3HAV1 TRIM5 DDX60 PAG1 TAPBP MT2A JAG1 TRIM68 SRC BTN2A1 PML PRDM1 GBP5 IFNL3 ULBP2 CYP27B1 ELF2 FYB1 OTUD7B CCL20 JAK2 DPP7 IFIT1 ITGAM DTX3L PILRB IP6K2 TRIM38 CEACAM1 MX2 LIG4 XBP1 TCIM SMAD7 ZDHHC11 CDC42EP4 COL1A1 OTUD4 FAF2 RFX1 CRKL TRIM8 SLC26A6 CD274 DAPK3 IL1RAP B2M NFKBIZ TRIM25 IFIT3 HLA-F SUPT6H IL6 TP53 PDE4D MX1 CCL2 IRF1 HEXIM1 TSC1 ADAR CYLD LACC1 EOMES CXCL1 BIRC3 IL6R C1S RIGI FOS KMT5C IKBKB EP300 ISG20 CXCL10 LPXN IL7R SRPK2 CXCL8 IRF9 NR1H4 CCL4 GBP4 NR4A3 IFNL1 TNFAIP6 ZFPM1 IST1 CEP290 C5AR1 TRIM39 TIFA MYD88 MUC5B JUP PLCG2 BTNL9

Column: ppat.1010100.s015.xlsx-TABLE7-Ensembl_GeneID; ppat.1010100.s015.xlsx-TABLE7-Gene_symbol
Caption: to NS5WT, rather than decreases (|log2 fold change| > 0.5, p adj < 0.05) (**S7 Fig**)  Pausing index analysis of PAF1-dependent genes.(XLSX)  Click here for additional data file
Genes (20): PLA2G4D LY6E IFI16 AMPH TRAF2 CGAS UGCG ARRDC4 BTAF1 ZC3HAV1 IFI6 HERC5 GIMD1 DQX1 TESK1 CEACAM6 TRPV2 IFIH1 MX1 UBR4

Column: ppat.1010100.s011.xlsx-TABLE3-Gene_Name
Caption: factors, we performed GSEA on flavivirus host dependency factors identified through genetic screens [32–37] (**S3 Table**)  List of pro-flaviviral genes.(XLSX)  Click here for additional data file
Genes (354): SIRPA XAB2 EBF2 ATP6V0D1 ESPN PHKA1 MCMBP RNASEK USP11 ATP6V1D CHML ATP6AP2 HERC1 ZSCAN26 TUBA1A RABGEF1 OSTC HOXC5 UPK3B SLC39A11 RAB3D SLC39A9 ABCE1 SH3TC2 MAGT1 SLC35B2 CNP PABPC4L CTSE SUDS3 SPON1 SERP1 DERL2 SPTLC1 STK31 DHX15 NKD1 EMC7 RAB33B SRD5A2 B4GALT1 ATP6V1B2 BCKDHA THAP7 WDR77 SCGB1C1 ATP6V1A RAD51 PLA2G4D PCDHB8 TNFSF13B PDE3B FBN3 LSM8 NDFIP1 CBLL1 MAP2K7 ZAN CCDC125 FIBCD1 DQX1 ANOS1 UBE2J1 TRPM3 FOXP4 ABLIM1 SP100 CST1 MEGF8 MATN4 ARHGAP9 LY6E GIMD1 SPDYA MIDN FAM234A EXOSC9 KCNH3 RASSF1 DHX40 TMBIM1 BEAN1 DDX28 TM9SF4 ATP6V1B1 MSMO1 STAT3 PCP2 RIMS4 EMC2 SEPTIN4 ATP6V0C TTC33 TEAD1 ABI1 ARRDC4 USP6 RBFA SEC63 EXTL3 RSPO3 LYSMD3 ANKRD27 TNPO2 PAK1 CACNA1A DYNC2I2 ZFHX3 PSMF1 SYNJ2BP DAG1 PTGES2 ACRV1 STARD7 ZNF598 ATXN7L3 TRPV2 WDR7 CATSPERH SFXN2 UBE3A AP3S2 OTUD5 TRHDE SEC61G B4GALT7 GAL3ST2 WDR18 SEC61A1 AGPAT2 GRK6 PLVAP PCP4 USP17L7 MT2A PDZD7 SHD STK3 SUPT20HL2 TSGA10IP SAMD8 RBM5 CLEC4C UFD1 RPN2 PCDHB13 SOX13 GAB1 NOP56 STK39 POC1A FRMD8 UGT2B10 RBM22 PLA2G2F EMC1 KIF17 CFHR5 GLCCI1 PKD1L3 HAPLN2 ATP6V1H CORO1B SYT8 ASCC3 CD248 RBM20 MBL2 EMC3 PAPSS1 SHC2 RAB5A WDR26 SEC61B ATOSB TSEN15 SEL1L STK33 UBXN10 DIPK2A OST4 CELF5 CLEC4A RNF44 RYBP ANKRD31 PGLYRP3 GFER IER2 COL6A5 LAS1L PXN ACSM3 TTC7A ADRA1D SCFD1 CLIC1 SSR2 B3GLCT FBF1 YTHDF2 ST8SIA1 AFTPH CFAP43 NDST1 SH3GLB2 CEACAM6 SYMPK NIPA2 RPS6KL1 ZNF322 CST3 CILP TESK1 LEUTX ELMOD1 RBPMS SCRT1 PITPNM2 SLCO5A1 EMC4 CRTC3 SYVN1 YAP1 PCDHB5 AP1M1 ZNF608 PCDHGA9 SPANXB1 PLEKHA4 AMPH BAZ1B SRPRB ABLIM3 BICC1 RNPEPL1 CALCB SAP18 CLK1 KCNK6 SSR3 AGFG2 NHERF2 ITIH5 NRSN1 TEAD3 COG4 ATP6AP1 DDX3X XYLB TDRD1 ANKRD61 BCAP31 SHC1 KLHL1 LACRT COIL TRIM63 GSC DDX42 CLEC7A RNF144B ABLIM2 COP1 SCIN TRAPPC1 SKIC3 SCRN2 SPCS3 ANKRD23 ZNF366 FHAD1 ZNF214 EXT1 SVEP1 VMA12 TSC22D1 TM9SF2 SP6 TBC1D9 RAB34 NUMBL RTBDN RLBP1 VMA21 CST5 FUT4 KIF1A TNS4 SSR1 ABCB10 LXN RUSC2 VPS11 CITED2 EMC6 MYOZ1 IL4I1 ATP6V1C1 LENEP DEFB118 MMGT1 PSCA ASCC2 HSPA13 DDOST LDB2 PCDHGA10 PLK4 SAP130 POC1B ATP6V0B ATP6V1E1 ADCK5 TONSL UHRF1 PSORS1C2 MAGEB5 SEPTIN5 EXT2 PTK2B SPCS1 CDK15 TACC3 PIAS2 TTC9 TRAK1 STT3A WDR20 LDB1 SOCS3 ATP6V0A1 UBE2I HOXC12 GAB3 TMEM17 SPATS2 DEFB129 ZAP70 NOL12 NSFL1C RNF123 STT3B CSNK2A1 DMRTC2 LEPROT TGFBR1 OTUB2 COG8 ZC3H15 USP16 CNTN3 GRM2 TMEM37
